Paper: PMC8443589
Gene lists read by software from the paper's tables and supplementary files (Rummagene). Names were converted to human gene symbols, whatever the organism studied; row order is not kept.

Column: 42003_2021_2616_MOESM4_ESM.xlsx-Fig_2d-Unnamed_1
Caption: All transcriptomic data are deposited on GEO and is immediately available with accession number: GSE**1**  Supplementary Data 1
Genes (30): EHF, COL6A3, FBLN5, CYBRD1, CHST9, CLDN11, COL4A1, AQP1, BCL2, COL14A1, COL3A1, DKK3, CXCL6, CD24, CLDN10, DCN, ANK3, FBN1, COL1A2, BICC1, ANTXR1, DPT, C7, EPCAM, CCDC146, COL1A1, DCDC2, EPHA3, EFEMP2, EFEMP1

Column: 42003_2021_2616_MOESM4_ESM.xlsx-Fig_2d-Unnamed_3
Caption: All transcriptomic data are deposited on GEO and is immediately available with accession number: GSE**1**  Supplementary Data 1
Genes (30): FLRT2, NALCN, TAX1BP3, LBH, LAMA2, VCAN, NEXN, MSRB3, FXYD2, STMN2, GLT8D2, THBS2, SRPX, ID4, MAP1B, PNMA1, LIMA1, PDGFD, LUM, MGP, SOX4, IGFBP7, GEM, ITGBL1, JAG1, SOX9, TAGLN, GLS, PLCXD3, FSTL1

Column: 42003_2021_2616_MOESM4_ESM.xlsx-Fig_2e-Unnamed_1
Caption: All transcriptomic data are deposited on GEO and is immediately available with accession number: GSE**1**  Supplementary Data 1
Genes (33): CENPK, PGGHG, AEBP1, APOF, CACNA1H, ADSS1, ADTRP, CENPU, CDC45, CAMK1D, ADAM20, ALDH6A1, ALPK2, CD83, CH25H, ALPL, COL1A2, ATF3, CXCR4, ACSL4, ANKRD36, BHLHA15, ACKR2, B3GAT1, ABCB11, COL1A1, ARRDC4, CNGA1, CDC6, AMDHD1, JAML, CCDC82, CHRNA4

Column: 42003_2021_2616_MOESM4_ESM.xlsx-Fig_2e-Unnamed_3
Caption: All transcriptomic data are deposited on GEO and is immediately available with accession number: GSE**1**  Supplementary Data 1
Genes (32): FAT1, CXCL13, FABP5, ERV3-1, FAM171A1, GINS2, GALNT18, COX7B, CYP7A1, FPR3, DTL, CFHR4, CFHR5, DPYSL2, FGL1, CYP2C19, CMYA5, FMO1, FAM111B, FNDC5, FGF21, ENO3, GINS1, CYP1A1, FABP4, DUSP8, CYTIP, GEM, FASN, CDHR2, DOK6, EPHA3

Column: 42003_2021_2616_MOESM4_ESM.xlsx-Fig_2e-Unnamed_5
Caption: All transcriptomic data are deposited on GEO and is immediately available with accession number: GSE**1**  Supplementary Data 1
Genes (32): GPNMB, IDO2, INHBE, LPA, IP6K3, HAL, HMGCS1, IGFBP2, ITGAX, KNTC1, LRG1, KCNJ3, GOLGA8A, GRID1, GNMT, IGF1, NAMPT, IGSF9, GPR183, HSD17B7, LCP1, HYDIN, GPR52, HBEGF, GPR88, ISM1, HSD17B11, MACROH2A2, HMCN1, GOLM1, GRM8, ITGBL1

Column: 42003_2021_2616_MOESM4_ESM.xlsx-Fig_2e-Unnamed_7
Caption: All transcriptomic data are deposited on GEO and is immediately available with accession number: GSE**1**  Supplementary Data 1
Genes (23): OLFM2, MCM2, NCAM2, PCDH20, P4HA1, MCM5, SLC16A7, LYZ, SLC16A4, RAMP1, SHBG, LRRC31, NPNT, MCM6, MMP19, SLC51A, ME1, NCF2, MEP1B, MAMDC4, MMP9, NR0B2, LPL

Column: 42003_2021_2616_MOESM4_ESM.xlsx-Fig_2e-Unnamed_9
Caption: All transcriptomic data are deposited on GEO and is immediately available with accession number: GSE**1**  Supplementary Data 1
Genes (22): PLXNC1, SNAI2, RAPGEFL1, PLIN1, PRKCE, PLAUR, PTGER4, PLA2G7, PDE11A, PRAMEF10, RGS2, RGS1, PEG10, SCUBE1, PRKAA2, PPM1K, PRDM1, OPRPN, SLC29A4, SGCB, PCSK5, OXT

Column: 42003_2021_2616_MOESM4_ESM.xlsx-Fig_2e-Unnamed_11
Caption: All transcriptomic data are deposited on GEO and is immediately available with accession number: GSE**1**  Supplementary Data 1
Genes (24): TRPS1, THSD7A, STAB2, THY1, ZDHHC2, SUMO4, VAMP1, STXBP1, TMEM63A, SPP1, WNT11, SQLE, TP53I3, TMEM45B, ZNF385D, SRD5A2, TYMS, TAS2R31, TRHDE, SULF2, TMEM154, UGT2A3, STMN2, VCAN

Column: 42003_2021_2616_MOESM4_ESM.xlsx-Fig_3b-Unnamed_0
Caption: All transcriptomic data are deposited on GEO and is immediately available with accession number: GSE**1**  Supplementary Data 1
Genes (9): HGF, MMP9, CEBPB, DCN, MMP1, CCL11, CXCR4, CCL3, CCL2
